Paper: PMC4630030
Gene lists read by software from the paper's tables and supplementary files (Rummagene). Names were converted to human gene symbols, whatever the organism studied; row order is not kept.

Column: v1.xml-Table_2-Analyte
Genes (7): IL9 CCL5 IL17A IL2 VEGFA IL4 IL15
